Paper: PMC13693080
Source: Rummagene, which extracts columns of genes from supplementary tables. Genes are given as human symbols even where the study used another organism, and not in the table's order.

Column: v1.xml-Table_2-Genes
Genes (7): CALM3 EGFR ESR1 PRKACA PRKACB STAT3 TP53
